Paper: PMC8944098
Gene lists read by software from the paper's tables and supplementary files (Rummagene). Names were converted to human gene symbols, whatever the organism studied; row order is not kept.

Column: 12915_2022_1277_MOESM17_ESM.xlsx-Fig5-5A-B
Caption: 3 EV and 3 cell samples. Individual values can be found in Additional file **17**  Additional file 17. Raw data for graphs with N < 6
Genes (20): A2M, ACE, COL3A1, ESM1, FLRT2, FOS, FSTL5, FZD3, HLX, IL33, NR4A1, PRDM1, PTP4A3, RASGRF2, RGS7BP, SLC6A6, THBD, TNFSF15, UBE3D, ZEB2

Column: 12915_2022_1277_MOESM17_ESM.xlsx-FigS6-S6C
Caption: 3 EV and 3 cell samples. Individual values can be found in Additional file **17**  Additional file 17. Raw data for graphs with N < 6
Genes (18): H1-5, H2AC14, H2AC16, H2AC4, H2BC14, H3C8, IFI44, IFI44L, IFIH1, IFIT3, ITGB4, LYVE1, MARCHF4, MX1, OAS1, OAS2, PLEKHG3, SKA1

Column: 12915_2022_1277_MOESM17_ESM.xlsx-Fig7-7B
Caption: 3 EV and 3 cell samples. Individual values can be found in Additional file **17**  Additional file 17. Raw data for graphs with N < 6
Genes (24): ANKRD10, ARFGEF2, CRTAP, DDIT3, DEPP1, EEF1A1, EFEMP1, FOS, FTH1, FTL, GPR107, HDAC5, HMOX1, ITGA5, NQO1, NR4A1, RAB13, RPL14, RPL15, RPL38, S100A6, TMSB10, TNIP1, VWF
